Paper: PMC9118154 (part 3 of 3)
Source: Rummagene, which extracts columns of genes from supplementary tables. Genes are given as human symbols even where the study used another organism, and not in the table's order.

Column: mmc5.xlsx-3_All_detected_proteins-Unnamed_1
Genes (1430): PRSS1, EIF4A1, SMARCD1, PRDM1, ESYT1, CTNNB1, OAT, RIMOC1, MACROH2A1, AHSA1, MED29, MRPS27, RNF40, GATAD2B, HNRNPH1, HMGCS1, CRMP1, WDR1, MAP4, FIGNL1, KIFC1, DPYSL3, PARP1, SSBP3, RBM22, EXOSC10, GTF2F1, SMC3, NUP98, RPRD1A, CWC22, TAF9, BTF3, HMG20B, EZR, CENPV, G3BP1, IMPDH2, STIP1, PSMB5, RPS11, DRG1, NELFE, MCM7, PSMA5, POLA2, TPM1, RPL35, ASH2L, RAD50, PDS5B, CTBP2, RSL1D1, DMAP1, KTN1, EEF1G, RPL18A, SERPINB9, PSMD7, CTTN, PRP4K, LTA4H, GATA4, PSMD11, MID1IP1, PSMD5, PPIA, INTS7, RBBP4, SNRNP200, MED14, RBM7, THUMPD1, MYL12A, FUBP1, IQGAP1, RPS18, RPS2, CBX2, PAPOLA, ANXA2, RPS27, WIZ, HNRNPU, PRDX2, MAGEA4, RARS1, TPI1, RPL34, ZNF423, RRM2, CPSF6, ERCC3, GATA6, DDX52, OTX2, TRMT112, CHD7, SMARCA5, WDR70, XAB2, IARS1, NCOR1, EIF3CL, NUDC, ORC4, TBL1XR1, PSMD1, CDC37, KRT16, ANXA3, ACLY, EIF6, INTS11, POLR2C, TOMM34, UNG, HNRNPA1, SRSF5, SF3B1, RBM10, RAE1, WDR5, PTBP3, PDCD6, BZW2, CTR9, KIF2C, NCOA2, C3, CNOT7, POLE, STK24, MTREX, KIF23, PCBP1, CKAP5, RACGAP1, CFL1, C4B, ACTN1, ZNF326, COPB1, TRIM28, SRRM1, GTF2F2, NVL, MTA3, RBMX, INTS14, ILK, RPL22, RFC1, EIF1AY, COPG2, PRPF40A, HNRNPA2B1, LRRC47, CLPX, NUDT16L1, SRRM2, TBXT, POLE2, H2BC5, TUBG2, CALR, ARID2, MED8, CUL2, POLD2, ASNS, ESRP1, PPP2CA, APEX1, AQR, PTBP2, SMARCB1, NUDT21, XRCC6, RPL14, POGZ, PDCD5, HSP90AB1, MTAP, DDX39A, MKI67, ARPC1B, NAPA, PRIM1, SMN2, ACIN1, RPS16, SNRPD1, PFKL, HSPA4, MAGOHB, SLC2A1, RBM12, MAU2, VCP, ACAT1, FOXP4, RPS5, RUNX1T1, YWHAG, EIF3E, SUGP1, FUBP3, CENPF, KRT9, DUT, DDB1, NELFB, LDHA, MED1, ARF1, TJP1, CDK1, CHEK2, HSP90AA1, FLNC, CPSF3, DKC1, TBL1X, CCT6A, AASDHPPT, ACOT7, ACTN4, ZC3H15, TRIM71, PRDX1, H2AC11, TAGLN2, NACA, STK25, EIF4H, NXN, ELOC, C4B_2, YLPM1, PRKAR1A, RPRD2, PCBP2, CHEK1, RRBP1, MYH10, LMNB1, SRSF6, EIF1B, SOX13, LONP2, PNN, SLC2A14, IDH1, GTF3C4, RPN2, TOP2B, DBN1, NSUN2, COPS2, ILKAP, RPS20, GMPS, MED15, SOX17, LBR, TUBB3, EP400, RPS6, DDX41, EIF2S1, FASN, RPS24, SNRPA1, HSPA9, ZIC3, MSH2, TRA2B, CHD4, UBE3A, GART, H2BC21, HSD17B10, RPL27, EP300, RTRAF, PPP1CA, EMG1, SRSF11, KARS1, CCT5, NAMPT, CAPZA1, MORC2, BEND3, H1-1, SMCHD1, RPLP0, ZHX2, TARDBP, TUBB2B, FOXK1, TCEA1, SON, EVX1, SMC4, KMT2D, TRRAP, GAPDH, GTF2I, STK26, DHX38, SEPTIN9, MCCC2, H2BC18, GTF3C5, RPRD1B, GLO1, PUF60, SRSF10, DYNLL1, SAFB, PLEC, CAND1, KDM1A, CTCF, RPS25, DLST, H3-3B, ZFR, CRNKL1, LUC7L, CHTOP, SIX4, ZMYM3, GSPT1, ALB, H3-3A, ZC3H18, ELAC2, TPM3, CUL1, STRAP, PRPF3, TRA2A, TSR1, EIF3B, BUB3, PSMC3, SF3B4, API5, PFDN2, GTF3C3, TPR, RPL19, ZNF609, CPSF7, SF3B3, ZBTB10, AIMP1, MORF4L1, RPS10, ARPC2, KIF20A, ADSL, NOP56, PAPSS1, PPP1R10, VCL, TAGLN, SMNDC1, AURKB, CPSF4, PABPC4, COPG1, KIF22, CAPZA2, SRSF7, LARP7, TRIM33, CARM1, YY1, NUP160, ADAR, NPM1, PSMD13, INTS4, LRRC41, ISY1, FARSA, AFDN, PSMC1, SF1, ZYX, EIF4A3, CSE1L, H2BC11, KRT73, CCT2, CSNK2A2, RPL10A, LDB1, RCC1, EIF3M, NONO, USP7, ZIC2, NIFK, LAMC1, ZFP42, SMARCE1, KIF2A, HDAC2, H2BC17, MOB1B, MED12, H2AJ, ALDOC, MYL9, MYL6, RBPMS, RBM25, GTPBP1, GIGYF2, RPL12, SMU1, CBS, H3-4, AUTS2, TUBB2A, MLF2, PPIB, EIF2AK4, H1-3, SKP1, RPS3A, CDC73, RO60, DNAJB1, STT3B, CECR2, NANS, PLAA, DSP, RBBP5, SRP14, DNAJC7, OGDH, SPDL1, NELFCD, RPS21, KIN, PABPC1, UPF1, FASTKD2, CBX3, QRICH1, PDHA1, MAGED2, YARS1, UBQLN1, SNRNP40, INTS13, RALY, RCOR2, PCNP, NCBP2, ORC2, ANLN, FOXH1, SRBD1, RBM14, NUCLEOLIN, SLIRP, PIAS3, SND1, PPWD1, FKBP3, SHMT2, GFPT1, RPS12, WARS1, MT-CO2, FUS, SRSF2, BUD31, MOB1A, MLH1, SEC11A, DDX21, DYNC1H1, PES1, VIM, ARID1A, PRIM2, PCK2, TAF15, DDX23, ACOX3, HEXIM1, SMC2, ANXA11, PRPF6, RPL13A, RNF2, RPL3, PSMC4, DAZAP1, XPO5, PRPF19, TPT1, EIF3G, RPL7, ARPC4-TTLL3, UBXN1, TUBA4A, PGK1, RREB1, BCAS2, ANXA6, G3BP2, SNW1, ZMYND8, RBPMS2, RBBP7, HNRNPC, CTBP1, PRPS2, RCOR3, FXR1, DARS1, MIXL1, PDIA6, ZNF462, PSMA4, ARAP1, CAT, USP39, NIPSNAP1, GNL3, RPL8, RPL10, DHX15, ATP5PO, H2BC12, AGPS, VARS1, STAG2, TXNDC17, MAPRE1, PHB1, RPL17, CPNE1, CBFA2T2, RBM17, TCF7L1, H3C15, NLE1, EIF3I, KRT5, DCTN2, GSE1, KDM2B, RIF1, INTS8, NT5DC2, TLN1, GSTP1, PUS1, PSMD2, KHDRBS1, PAFAH1B1, GNAI2, BRD4, ACAA1, U2AF1, NUP205, CPSF2, KRT78, TRIM24, DNM2, MBD3, ERH, DDX6, TCF20, BUD23, MCM4, AARS1, ENAH, COPS4, MAT2A, HNRNPA0, GRSF1, PSMC2, CELF1, HMGB3, TCF12, HSPA5, UBLCP1, TLE1, SF3A1, HLTF, DIAPH1, COPB2, IWS1, RPL24, SMC1A, SAE1, TBCB, ILF2, RECQL, WBP11, UGP2, SHMT1, EIF3K, ACTR2, C4A, PRDX3, NUP107, H1-5, H2AC7, SLC25A13, RPL4, ACTR3, GCN1, GTF3C1, DDX39B, HTATSF1, IK, RPL23A, ATP5F1B, ACP1, KRT8, RTCB, INTS3, EPRS1, SEC31A, SRSF1, ATP6V1B2, VASP, KRT2, HNRNPK, SNRPD2, LOC102724594, NCAPD2, TBL3, PNKP, ARF3, FKBP5, SIN3A, RANGAP1, DPPA4, SEH1L, PSMA7, RANBP2, UBR5, PSMD4, DDX5, NEFM, LDB2, CDK11B, TEAD4, CSDE1, RPS7, SALL3, NCLN, SARNP, RPS14, NME2, POLD3, UTY, MTA1, SRRT, SUB1, MORC3, HSPA1B, BRD3, XPOT, XRN2, POLDIP3, H1-4, MATR3, HNRNPLL, PFN1, KDM5B, INTS5, WDR3, CCDC6, IPO5, NUP155, TUBG1, FEN1, U2AF2, PSMA1, PFDN1, PMS1, RPL35A, SF3B2, PRDM14, UBE2I, ZNF384, RPA1, NCOR2, RPS8, HDGF, HNRNPAB, LHX1, TNPO3, CCAR2, ARL6IP4, SUPT5H, VRTN, DHX8, HSP90B1, TUBB, TNPO1, KIF4A, DNAJA2, USP14, RPL15, RERE, LARS1, QKI, UBE2S, CHAMP1, PRKDC, HK1, IMMT, PAFAH1B2, TIAL1, LONP1, ACTC1, PPP2R1A, TES, CGN, OSTF1, NELFA, UBQLN2, HNRNPF, DHX9, NCBP1, TKT, UGDH, RPSA, WDHD1, KRT18, DLD, SEPTIN10, ABCF1, KRT1, MYEF2, SCP2, ARPC3, ATF7, SF3B6, PNP, PPP2CB, ACTR1A, RPL23, ALDOA, CWC27, PDIA3, SNRPA, SMARCA1, ENC1, TNRC18, ETF1, EIF5A, PABPN1, AHDC1, ECPAS, SUPT16H, LRRC40, ATP5MF-PTCD1, SET, MCM6, INA, VRK1, SRI, RPL5, FLNA, RBM5, ZCCHC8, RNF20, NASP, MFAP1, LUC7L2, ZMYM4, LDHB, UHRF2, PKM, CNN3, HINT1, SAMD11, SSBP1, SART3, CHD1L, SRP72, WDR82, HNRNPDL, CALM2, SNAI1, RPS23, EIF4G2, KDM3B, SMN1, ORC6, CDC20, NAT10, UBAP2L, SALL4, CTNNBL1, CLTA, CSTF1, CRABP2, CMAS, H3C4, NCOA5, ACAA2, NCKAP1, CSTF3, ATP2A2, PSPC1, HMG20A, QSER1, YWHAQ, SLC4A1AP, CALD1, SCAF8, OTUB1, RPA2, OLA1, SMARCC2, AHCY, NOL9, H2AC25, ARHGDIA, ELAVL1, MTA2, TFIP11, RPL36, PCID2, HSPB1, PSME3, CWF19L1, RBPJ, GINS1, ST13, RPS15, HK2, RPL18, RBM4, RPL26, PSME4, CCT8, PPP4R3A, IMP3, CAP1, THRAP3, SMARCC1, ZNF638, RNPS1, PSMD12, MED16, PFDN5, DLAT, RNMT, ALDH18A1, KAT7, EDF1, BZW1, RPS13, SF3B5, RXRA, ACTB, PGD, RPL38, ILF3, CHERP, TFAM, KPNB1, MTHFD1L, TPX2, H2BC15, RPL27A, MED4, SMARCD2, OGT, CNDP2, KIF11, ZNF217, IRF2BPL, LSM14A, AKAP8, PRPS1L1, IGF2BP1, AP2B1, MTHFD1, LARP1, LMNB2, RFC4, CUL4B, MAP1B, ARPC4, H2AZ2, NMT1, ANXA7, DNM1L, SPTAN1, NDUFS1, EIF1AX, RCOR1, PLRG1, ERCC2, PSMD6, SMARCA4, MCM3, CPNE3, MASTL, PSMD3, NTPCR, UTP20, ZC3H11A, ZMIZ1, PTPN2, SNRPN, SUMO1, RCC2, XRCC5, CKAP4, CBX5, PHIP, USP10, POU5F1, NAA15, CLTC, PGAM1, SPAG7, GLUD1, BAZ1B, PHF5A, GEMIN5, PDS5A, RPS27A, UBN2, PPP1R12A, LUC7L3, EIF3D, PDLIM5, CRABP1, KRT19, RPLP2, RBM26, SSRP1, MSH6, XPO1, H2AC14, DNAJC8, ORC5, CNOT1, TCF3, FBL, NOP58, YJU2, EEF1A1, PRDX4, C11orf58, RBM8A, HNRNPUL2, PRCC, SORD, SLTM, TUBB6, MAMLD1, FAM50A, TIMELESS, ANP32E, DYNLRB1, COPA, SRSF9, POLA1, DDOST, RTF2, PPIL4, RPS15A, PDHB, PRPF4, TBCA, NES, POLR3C, ACACA, CCAR1, VDAC1, RPS3, ID1, ALDH7A1, EEF2, TCERG1, ZNF532, LRPPRC, RPL21, RPL32, MRE11, UBTF, UBXN7, JUP, UCHL1, IRF2BP2, PWP2, CKS1B, DYNC1I2, ARID1B, DNMT1, HCFC1, SALL2, RPL7A, DDX1, GTPBP4, DFFA, SPTBN1, DHX16, CHD8, TLK1, PSMC5, UBA2, LIG3, IGF2BP3, NBN, GLYR1, BRD2, METTL3, L1TD1, FAU, ZC3H4, CAD, PHB2, HSPA8, PAF1, SFPQ, SLC25A6, YTHDF3, SLC2A3, C1QBP, POLR2B, PGAM2, CKS2, EYA3, MYO6, RPS19, GANAB, DDX18, TUFM, IRF2BP1, AP2A1, PCNA, ARID3B, HDAC1, ATP5MF, EEF1D, CUL3, PDLIM1, ATXN10, STAT1, SRSF3, H2AC4, ELOA, DDX3X, UQCRC2, RBM15, PPIL3, KIF5B, MCM2, GTF3C2, PA2G4, PPP1R8, BCLAF1, PRMT1, TONSL, PIN1, RPN1, CROCC, SAMD1, MSN, SNRPG, UBA1, PSMB2, PHPT1, UBE2C, BHLHE40, MAD1L1, MIDEAS, ANXA1, MYH9, TJP2, SSB, RAN, ZNF687, INTS1, U2SURP, IGF2BP2, RPL9, MACROH2A2, CCT3, LOC102724159, ECI2, CSTF2, PAICS, H2BC14, DNTTIP1, ALYREF, COPS3, ACAT2, HNRNPD, DIDO1, RPS4X, GRWD1, ACOX1, HIC2, TOP3A, ZNF93, FABP5, KHSRP, UHRF1, CTNND1, EWSR1, PRPF31, H3C1, RBM27, CLIC1, CAPRIN1, RUVBL2, KRT14, USP48, CCT7, NUP85, SMAD4, HSPH1, CREBBP, ATP5F1A, YWHAB, SF3A3, PHGDH, BPTF, RBM3, PSMC6, EIF3L, BCCIP, USP11, ATAD3A, LRRC59, EIF3H, NSD1, HSPA1A, OGA, PNO1, SMC6, TCP1, YWHAZ, TCF4, DEK, EIF4G1, CTNNA1, NARS1, EIF2S3, SEPHS1, HNRNPM, PDCD6IP, CGNL1, HMGB2, ACTL6A, NUP50, ARCN1, RAD21, HNRNPA3, SNRPE, PRDX5, KPNA2, TSLIG3B, WDR33, DPF2, RPS9, SEC13, GATAD2A, RRP12, MCM5, ENO1, RAB1A, CPSF1, ABCE1, FARSB, PSMA6, WDR18, BAZ1A, FBRS, HADHA, IDH2, LASP1, H2BC3, RPS29, FERMT2, POLD1, HNRNPH3, YWHAH, PAPOLG, FLNB, EIF2S2, TMPO, PIAS1, STAG1, CAVIN1, TOP2A, SNRPB2, VDAC2, DDX17, DHX36, RPL17-C18orf32, NXF1, SNRPD3, HMGA1, HSD17B4, LIN28A, SLC25A5, RBFOX2, SMS, SEPTIN11, HNRNPL, PHF14, NUP133, PATZ1, RPL13, SART1, SMARCAD1, KRT17, PRKCI, YWHAE, HDLBP, PRDX6, CLIC4, SNRPF, EIF1, DDX42, PPM1G, CMTR1, PBRM1, MRTO4, CIRBP, NACC1, BANF1, ZC3H14, RANBP1, SNRNP70, MGA, DNMT3B, TRMT1, RPS17, TRAP1, CSNK1A1, NIPBL, MDH2, HMGB1, RNGTT, HNRNPH2, NUP93, EIF5B, DNAJC9, PRPS1, HYOU1, FKBP4, PYCR1, GDI2, MRPL4, KPNA1, RPS28, DCAF7, RPS26, TEAD1, LRWD1, RPL31, SERBP1, EOMES, SNRPC, STRBP, CORO1C, GLRX3, IPO7, CBR1, HSPD1, DIS3, TXNL1, IPO4, MYL12B, ZNF281, TARS1, CCT4, H2BC9, FANCD2, NUP153, CNN2, TOP1, SRP9, ATRX, SUDS3, HNRNPR, NAP1L1, RPL29, ACACB, RFC3, RBM39, CALM3, ARID3A, RFC2, DUS3L, RAVER1, EFTUD2, RFC5, MCMBP, PLK1, UTP4, COPZ1, CDK11A, CSTF2T, EDC4, SEPTIN7, SKIC8, EHMT1, PRPF8, HELLS, NPLOC4, EIF3A, TOMM40, CD2BP2, CNN1, RPL30, STAT3, SYMPK, H2AC12, SYNCRIP, RACK1, ETS1, SUMO2, MAGOH, SAP30BP, PRMT5, MDN1, SRP68, PYCR2, SUPT6H, EEF1B2, EIF3F, LMO4, MED23, POLR2A, CKB, CBX1, NUDCD1, ADNP, ORC3, CACYBP, NUP37, SERPINH1, H4C1, FANCI, NOSIP, KHDRBS3, HAT1, TCOF1, CSNK2A1, H1-2, CHD1, RPL11, PSIP1, DHX30, PSMD14, KRT10, DDX47, DPYSL2, EPPK1, ESD, GSC, MED24, FSCN1, MNAT1, FIP1L1, KIF20B, TLE4, CWC15, CDC5L, COPS8, PDK1, USP5, PUS7, NME1-NME2, H2AZ1, PCMT1, RTF1, ZMYM2, RPL6, H2AC6, SALL1, SF3A2, PPHLN1, PTBP1, CDK2, DNMT3A, FNBP1L, SUGP2, ACTG1, PFKP, CFDP1, SPIN1, SEC24C, CDK9, ANXA5, SBNO1, ATP5F1C, TPM4, RUVBL1, CIT, ATIC, ADSS2, ZNF644, EHMT2, YBX1, DNAJA1, HNRNPUL1, L3MBTL3, EIF3C, CALM1, SKP2, FDFT1
